Source: Rummagene, which extracts columns of genes from supplementary tables. Genes are given as human symbols even where the study used another organism, and not in the table's order.

Genes (5): CHEK2, DYRK2, HIPK2, PLK3, SRC
Column: fcell-09-646687.nxml--Kinase
Caption: kinases that regulate SIAH2 are all considered druggable, with relatively well-established small molecule inhibitors (**Table 2**)  Representative inhibitors of SIAH2 and protein kinases that regulate SIAH2SIAH2p38HIPK2DYRK2CHK2Plk3SRC

Genes (5): CHEK2, DYRK2, HIPK2, SIAH2, SRC
Column: fcell-09-646687.nxml--Target

Paper: PMC8027324
